Paper: PMC7803589
Source: Rummagene, which extracts columns of genes from supplementary tables. Genes are given as human symbols even where the study used another organism, and not in the table's order.

Column: enm-2020-756.nxml--Gene
Caption: were classified as likely pathogenic variants and 13 as variants of uncertain significance (VUS) (**Table 2**)  Variants of Interest Detected in the PatientsKIF1BSDHACDKN2ADLSTDNMT3AEGLN2EPAS1FHIDH2KMT2DSDHCBRCA2NFU1TP53
Genes (14): KMT2D, EGLN2, SDHA, EPAS1, SDHC, CDKN2A, DLST, FH, IDH2, NFU1, BRCA2, DNMT3A, KIF1B, TP53
